Paper: PMC11379002
Gene lists read by software from the paper's tables and supplementary files (Rummagene). Names were converted to human gene symbols, whatever the organism studied; row order is not kept.

Column: bb-2024-10346.nxml-Table_S1-Gene
Genes (30): ADORA2B, C9orf152, ECT2, ELF3, ENTPD2, EPCAM, F12, F2RL1, FOSL1, HTR1D, ID1, KRT18, KRT8, MALL, MANSC1, MMP28, MYEOV, NQO1, S100A10, S100A16, S100A5, S100A6, SAPCD2, SEMA4G, SH3RF2, ST6GALNAC1, TMC7, TMEM184A, TNS4, TSPAN1
